Source: Rummagene, which extracts columns of genes from supplementary tables. Genes are given as human symbols even where the study used another organism, and not in the table's order.

Genes (1301): RTL8C, PLA2G12B, S100A6, PTCHD1, KRT13, SLC35F2, ZBTB7B, RPS6KA2, FGF16, TGFBRAP1, LOX, SNX10, SCN3B, SORBS2, CTIF, COBLL1, SFXN3, MAMLD1, PALM2AKAP2, APMAP, EPHB1, WDR25, TMEM196, PVR, RORA, FRMPD2, PLEKHG1, PRRG3, BCL2L11, SLC24A4, LAMB2, MYO5A, HERPUD1, ACSS1, WASF3, PTPN4, APOL2, NLRC5, CITED4, VPS9D1, CADM4, PKIA, SLC25A51, PREX2, SRPX2, TACC2, F3, MBNL1, PCBD1, CDH6, CCDC92, NPFFR2, ZFAND6, WDR37, LHFPL2, CXADR, SV2B, AR, MAP2K3, MARCHF4, SLC9A1, VPS18, STX4, NCEH1, CDC50A, PILRB, FAM156B, TTLL7, RCAN2, TAP2, TMEM132B, DEFA1, TSPAN3, SNCB, MAP1LC3B, DAGLA, TTYH3, PCGF5, TMEM200A, FBLL1, TRIM56, MAPK13, DUSP4, TTC29, FAM135B, IRAK2, OR56B4, DNAJC5, CAV1, IDUA, SP140L, SYNE3, PHTF1, EOGT, TMEM127, RAB29, CLEC2B, SCAMP2, ITFG1, SLC3A2, MCTP1, SLC16A11, OS9, ANKRD7, STC1, ASCL1, OR2T6, PDCD1LG2, CHST15, TBC1D9, ATP4B, RAB11FIP5, SNTG1, FAM111A, MED12L, MAN2B2, FUCA1, DAZAP2, SERP2, CEACAM19, P2RX6, SH3RF3, LTBR, AGBL1, AKR1D1, PECAM1, ANTXR1, ARL8A, CAV2, HOXB8, TUBA4A, REPS2, SCD5, PCYT1A, SPATA18, KCND2, LATS2, CD9, BTN3A2, ZMPSTE24, PRR16, PEG10, CRYBG1, SPHK1, MYADM, PLAUR, ELOA, ST8SIA5, XYLT1, SIK1, RAB15, SLC43A1, TIPARP, GABRA3, LAMA4, HTRA3, SQSTM1, MYPN, CLIP4, APOLD1, SLC7A5, MYO1E, GLIPR1, MARCHF9, BCL2L15, CLN3, MANEAL, GBE1, CDC42EP3, PCYOX1, TUSC2, MYBPHL, GRN, CYTL1, APOH, VMP1, GLRB, PCSK1N, CD151, TMEM181, RTN4RL2, KRT20, LAPTM4A, CTNS, MSL3, B2M, FITM2, RHOJ, ZNF185, CDK5R1, UQCRQ, LGALS8, UNC13B, MXD1, ICOSLG, WBP2NL, ITGA6, PRKACB, FOSL1, POMT2, BHLHE40, WNT2, MLLT11, LXN, ULK3, DEPP1, ADGRL2, CCDC149, KCNF1, PLOD3, GABRG3, SAMD9, GRIA2, NMT2, BMP3, KCTD12, DDRGK1, RASA2, ITPRID2, CD109, ACTRT3, UBTD1, OTUD7A, PLOD1, OPTN, CASP10, STX1A, MPP4, PARP9, TRIM22, GNPDA2, ADAM19, EVA1A, KATNAL1, OCIAD2, ITGA2, EMC3, ABCF3, DLGAP4, CDKN1A, SCX, EPHX4, PTGER3, EFCAB14, DPH3, HDAC9, SCN3A, TALDO1, PXDC1, ARHGEF18, NIT2, SLAMF8, SLC4A7, C1GALT1C1, RAPGEF5, WSCD1, STX6, SHISA2, CSMD2, HIC1, VIP, PERP, DESI1, MME, DOCK8, GRIA1, MYO5C, GBP2, TXNRD2, CADM1, DOCK9, HRH1, SARAF, PRG2, ANKH, SPART, FAM174B, GFOD1, GLCE, TCF4, JOSD1, SVIP, SETD7, SLC22A23, NOBOX, PLXNA2, SQOR, SLC45A1, CPEB2, DNTTIP2, XIRP2, TMSB4X, CREG2, INSIG2, TAP1, CFAP251, LAMB3, PRKCE, PON2, NEFL, SGCB, PTPRU, CTXN1, NFIC, GTF2IRD2B, RINL, SLC30A4, PIGT, TMEM178A, RABEP2, SGIP1, FCGRT, GPRIN3, MROH1, C20orf204, DNAJC24, LGR4, F2RL3, DGKE, ABHD17C, CHRNA7, HM13, ZNF622, RRAGC, DCUN1D3, PLCB1, SLC16A6, DDX60, ABCA3, ABCB6, COX20, RALGAPA2, TMEM268, CTSA, ZFAND5, SEMA3C, ECHDC2, RHPN1, CRYGA, FNDC3A, PTPRM, NIPAL2, PLXNA3, RNF182, TXNRD1, INKA2, B3GALT1, DKK3, PPIC, MSR1, DDX60L, COMT, LRATD1, P4HA3, DGCR2, RELL1, PALD1, MGAT4A, PALMD, FOXO1, CALHM5, SHROOM3, FABP5, ARHGEF28, FBXO25, COL5A3, ARSD, TMEM43, LRRC75A, TMEM45B, USP14, MXRA5, FZD8, CEMIP, TRAM2, MAMDC2, PTPRF, SLC5A11, TTC39A, LAMP1, GPRIN1, SHROOM2, ADGRF5, RHOBTB1, ARPP21, DDA1, MMP10, AP1S1, GAS1, BCL2L1, KRT80, DNAH14, PNMA1, ARHGAP10, AKAP11, TOM1, CTSB, PRDX4, POU2F2, ETS2, TM4SF1, BACH2, HES2, DRC1, TMEM229B, MICALL2, LDLRAD2, SMS, CDC42EP5, SPRYD3, POMGNT1, APLN, SLC24A3, RNF144B, MAST1, MUL1, DTNBP1, PRKAA1, COL12A1, DPYSL4, ATP10D, PSAP, DSEL, NR2F1, CTSL, RAB17, MALL, SPRED2, ZC3H12C, CCPG1, GUCY1A2, SLC16A7, C1orf216, PTPRZ1, VWA8, UCHL1, PARP4, HIPK3, AKAP6, GALNT1, CHPF2, ITGB8, RNF149, RHOD, GNB1L, PLXNB1, ADM, PTGER4, DTNA, KBTBD11, LIMS4, TNFRSF10A, ZBTB32, ITGA11, TES, ZIC4, CSGALNACT2, CLEC5A, CASP7, NEFM, ACKR3, SLC41A1, EIF4E3, FBP1, STEAP1B, MYCT1, ZFP36L2, CEP170B, FNDC10, IQSEC1, EDN1, LPIN1, MYC, NEK10, CEP295NL, ARSJ, USP36, PANX1, TMEM163, KLF6, TP53I11, CYP4V2, RGCC, PRKAR2B, C6orf89, PBXIP1, CLDN5, IFNAR1, WNT9A, GPI, HOXD1, CELF2, KIF19, ESM1, EPDR1, DEDD2, UBXN2B, ABHD2, FJX1, SH3GLB2, RAB6B, CYP17A1, ABCC1, ARHGAP21, TM2D2, MYO10, CCN1, RRM2B, STMND1, PRODH2, MMP24, TNFRSF21, BAG2, HTR1B, PLPP2, LRRTM2, CHST2, PFN2, SEMA6B, HDAC4, MXRA7, ATP2C1, COMMD3-BMI1, CBX6, BMX, TMX4, TNFRSF14, ZDHHC24, ATP6AP1, SH3BP5, KIAA0040, CASP4, MUC20, SLC9B2, CCN3, FAM174A, TPP1, GNA11, DPYD, CLPTM1L, APBA2, SAMD9L, GOLIM4, STC2, HLA-A, AKT1S1, ODAPH, SERINC2, TSPO, KSR2, CHRFAM7A, CREM, RAI14, ITM2C, SLC1A2, SLC9A7, PHLDA1, SCHIP1, GRPEL2, TMTC1, ITPR3, CDC20B, CATSPERE, ARHGAP24, TMEM87A, BCL10, MICA, DCLK1, PRKCA, DHRS9, OR1L8, TNFRSF10C, CPT1A, PLPPR2, EDEM1, PITRM1, CDC42EP2, C3orf85, KIAA0319, VAMP2, MAFF, MTUS1, ECE1, NRIP3, PLD5, SLC43A3, GIMAP2, TTC14, GAA, MSRA, TCEAL3, TEX2, IFITM10, COMMD5, CCDC144A, CCNO, C13orf46, APOBEC4, FAM13C, FZD6, NLRP12, FAM89B, FGL2, WFS1, GLS, ABLIM1, IER3, BCL6B, PIK3CG, TLE2, MYH14, UHMK1, PRAG1, LRRFIP1, SLC38A1, MYRIP, ANKRD28, ARID5A, SULF2, SLC41A2, DOK3, EFCAB5, EPHA2, SLC30A1, LIMA1, TLR6, MFSD1, BTD, ADGRL3, LRP10, PPM1H, VOPP1, PCDH12, NAP1L2, LMO7, SMARCA2, PTP4A1, INSYN1, DISP3, ATF6B, HTATIP2, MMP11, HSPA1A, FBXL8, ARVCF, DOP1B, TBC1D14, CUBN, OSBPL3, GLDC, ATF3, AP5Z1, SLC4A8, LIPA, THBS1, CFAP54, SELENOS, CLEC14A, PRKCH, TSHZ1, PSMA4, GOLGA8B, NDFIP1, NFE2L3, EBF3, MYH2, AQP3, TPD52, PIWIL1, CD300LF, PGD, SRXN1, NDFIP2, LMNA, NLRX1, PDCL, AGPAT5, MYBPC1, SLC27A4, PGPEP1, KCNAB1, TIMP3, MAP1A, PHEX, INHBB, MAP4K3, CUEDC1, USP47, TRIM16, ERN1, APBA1, ZDHHC1, EGFL6, PLXNA4, MBNL3, SP100, NUDCD3, SDF4, IL32, STARD9, BCL2, ARMC5, GSDME, SLC22A4, TRIM67, C1orf94, FEM1C, CNPPD1, THSD7A, HSPB8, TTLL12, ST3GAL6, TFAP4, KCNJ5, GABPB2, LTBP2, CXCL1, CPNE5, FAM156A, MFSD6, EXT1, CD59, DNAH1, PFKFB3, SIRPB2, SULT1C4, KCNJ12, KRTAP5-8, TM9SF2, CNBD2, OR52N4, SEMA7A, SLC12A2, TEX29, PLK3, AK1, CREG1, DPP7, NAMPT, SARM1, ADGRG1, GPR137B, MAGI1, P4HTM, EIF2B2, SIGLEC6, JAK1, NRN1, ELK4, KIF1A, RELA, CLSTN2, ARL8B, REEP5, RNF103-CHMP3, GRIN2B, SLC20A2, PBX1, OSBPL10, ANXA1, RNF19A, CCSER1, MYL9, ADSS2, SPTBN2, RTL10, LAMC2, IQCK, NAGLU, RUNX2, MON1A, UCK2, HS6ST2, BACE2, MREG, XG, PODXL2, PHACTR1, SMPD1, DENND3, REEP3, BPGM, UNC5A, RDH10, XXYLT1, GOLGA8A, SLC23A2, CRIM1, PSMD14, OR4M2, ITPKB, DYNC1I1, NAA25, KHDC3L, GALNT15, SPATA31E1, ANGPT2, FYCO1, IGFL4, SLC35E4, MAN2B1, PGF, PCDHB2, ZNF461, SRM, SGSH, KIR2DL4, LAMP2, SAMD4A, ABCG1, HMOX1, GPM6B, SMPDL3A, OGFRL1, TMEM120A, TK2, PLEKHM1, PHF11, SLC30A7, BLOC1S2, FBXO32, SLITRK3, SUMF1, HOXD8, ASB4, RIN3, PCDHGB7, ITGB5, NUDT4, CTSD, PIGW, REV3L, TSPAN15, PARP12, TBC1D30, TRAF3IP2, TANGO2, SLC18B1, RASGRF2, NRBP2, OR10H2, GBP3, NIBAN1, DUSP6, OR4Q3, PLEKHO1, PSMD12, SORT1, GNPTG, AKAP9, LPCAT2, DNAJB12, TFEC, FGD4, ZFAND2A, CLU, INO80C, SLC17A5, HBEGF, ST8SIA2, ENPP4, APLP2, SLC7A11, PCDHGB6, MTMR1, ABCA2, LAMC1, ARHGAP18, EXD2, MYO5B, PSD3, SERPINE1, SIRPA, MYO1B, NR4A3, ARHGEF37, PDP1, SNED1, CXCL16, MYOF, CORO2B, SLC2A1, DEPTOR, CD164, SCART1, CHMP3, MON1B, CD63, SSTR1, DISP2, TGFBR2, CDYL2, BRSK2, EDNRB, HIVEP1, FRMD5, PPP2R2C, PCDHB14, PLEKHG5, CSGALNACT1, MYEF2, HYI, NLGN4Y, TMEM59, GAS6, RARRES1, JUN, HOXD3, RSAD1, HOMER3, COL27A1, DDIT4L, IFI44, NPR3, GCLM, ATP2B1, SAR1B, GOLM2, SCAMP5, ATP1B1, FAM177B, HLA-B, LAMB1, VPS13C, LAPTM5, BCHE, CHRNA1, RICTOR, VPREB3, PCDH1, OR2AP1, RGMB, GFUS, CCNJL, MMP1, TINAG, SWAP70, TANK, MAP2, ARHGEF7, DENND4A, IQCE, FAM241B, MARK1, WNT4, KITLG, SLA2, NEIL1, ME3, EBF1, COMMD3, ERAP2, RIN2, IRF2, SLC7A1, SPTA1, CCDC88C, FAM217A, CCDC112, ARFGEF3, CD99L2, CDKN2A, ARHGAP22, NDUFAF8, PIK3R1, NEDD9, IL1A, SLC25A25, ADAM15, SRPK3, BEST1, APBB2, CLTB, APH1B, GATD1, URGCP, NAGPA, SLCO5A1, SSR3, EFEMP1, VLDLR, TACC1, TACSTD2, FBLIM1, PNPLA6, NFIB, CHST1, PEDS1, RND3, CDK17, ANXA4, ST3GAL5, PNMA2, DLGAP3, ARHGAP25, ADAM23, BMI1, CYB5R1, MTHFD2L, ACADVL, PRSS23, CPNE3, ATAD1, ACSM3, ICAM2, MANEA, DNAJB14, MAGI2, SLITRK4, YIPF1, RIMS1, SIAE, ANGPTL2, SACS, JPH1, PDC, NTRK2, DHX32, CYB561A3, PRR23C, ANTKMT, LRATD2, UNC5D, AIFM2, ZCCHC2, GPIHBP1, SUSD6, PANX2, TTC13, TG, RHBDF2, LYVE1, GALNT7, SYNM, TERF2IP, SCN9A, ANKRD13B, ASAH1, ATP6V0C, DPYSL3, HLA-C, NOX4, FAM219A, DACH2, FKBP1A, MANSC1, CMPK1, PRNP, GPR4, EFNA5, ZFHX3, HEXA, SPRY2, ZDHHC14, CCDC116, FCRL5, DUSP14, CRACD, KCNJ2, OR10A3, OSBP2, SPARC, TMEM39B, PCSK6, SOX11, N4BP3, PRKAG2, LY6H, KLHDC8B, TNFRSF12A, ZFYVE28, TEX9, ABCA5, FRMPD3, CYSTM1, INO80, RAB22A, SLC37A1, TNFRSF25, FADS3, TM7SF3, SPNS1, PPP1R3B, VKORC1L1, NCR3LG1, GLIS3, C2CD4B, SLC35A2, NREP, IL10RB, DMTN, MAFK, HIF1A, ADGRF1, CDC42BPA, BLVRB, ST6GAL2, PCDHA7, TAF13, AP5S1, MGLL, RTN1, TPRG1L, DDAH1, KIAA0930, FLNB, CILP, ATP6V1C1, PXDN, DEFA1B, SLC46A3, RRS1, CABLES1, SIRT2, SLC35F5, POPDC3, TUT7, PPP1R15A, PCSK5, WDR35, GFM1, ERGIC1, GPR68, HSPG2, SGMS2, CD82, ARHGAP23, GALNT6, SYT14, STON2, ILDR2, EVA1C, EEF2K, ATL3, FAS, SHC3, RNH1, ATP6AP2, GADD45A, PRSS2, KLHL21, SLC10A3, AFAP1L1, MSANTD3, IQCJ-SCHIP1, SCN8A, SLIT2, PLD1, TRIM25, SLC46A1, SEMA4F, ANXA3, SIPA1L3, CD274, GPR12, USP18, B4GALNT1, SMAD1, RHBDF1, TBC1D2B, PIK3AP1, CCN2, RTN4, TNFAIP2, TBX1, REXO2, SVIL, CARD6, FAM167B, CCDC47, DHRS7, BAALC, ASB1, MOB3C, GNG2, AGA, DRC11, PLA2G4C, UFD1, IL15RA, MEGF10, FMNL3, SACK1G, CD55, VPS37B, STK32B, NETO2, BTG1, PLXNB3, ZNF697, MGAT4C, CCDC159, LGR6, ABTB1, FAM43A, RNF139, MIGA1, PPP1R9A, RPS6KA3, UTP25, FKBP1C, NEDD4, TMEM9B, DOCK10, RNF152, UBL3, BMP2, PLP2, KIT, STX11, SLC36A1, PRDM4, ATL1, NPTX2, PSORS1C1, BTN3A1, ADAMTS7, GNG11, DOCK4, KIAA1549L, THSD4, RASA3, SYT11, GPRC5B, WNT5A, MEGF9, CXCR4, TMTC3, DDX52, ZG16B, CSF2RB, UBN1, CPA6, DTX3L, GDF7, TECTB, VIPR1, TIMP2, IGF2R, ENKUR, PTGFRN, CARD19, ZFHX4, RNF13, LMX1B, PYROXD1, BOK, NSMCE1, GNS, UBE2Q2, KIFC3, F7, ZDHHC9, CHLSN, RASSF3, PLEC, SHFL, UBXN6, CLN5, LIMS3, NOP14, MSMP, MPC1, BNIP2, WDR64, SGCE, MIA2, RRAGD, BMP6, TMEM62, DCX, SIGLEC1, FCMR, FOSL2, OSGIN1, SERTAD4, SLC31A2, RABAC1, TIPE1, KCNQ3, MCAM, CTSZ, CCND2, MYH13, TNFRSF10D, DUSP1, PCDH9, SYNGR2, OTX1, CTSO, UACA, ADAM9, GPC1, SLC1A4, SLC23A3, CLMB, CLCN7, LNPEP, CMTM7, CNKSR3, RIPK3
Column: mmc10.xlsx-ST9B-Unnamed_0; mmc10.xlsx-ST9B-ensembl_gene_id

Genes (1303): DOP1B, SHISA2, TACSTD2, MFSD6, TUBA4A, SERINC2, SMAD1, SPATA18, OR2AP1, CEP295NL, MEGF10, CAV2, RGMB, CLU, MAN2B1, TGFBRAP1, PARP9, TTC29, GPR68, PRAG1, DYNC1I1, ILDR2, SFXN3, SLC2A1, NAA25, PIGW, ADM, RNF152, ARHGAP24, HIF1A, ADGRL3, LIMS4, NR2F1, AGPAT5, ATP4B, STX1A, DNAJB14, SAMD9L, VPS13C, BTN3A1, SP140L, CXCL1, KIT, PRRG3, CCSER1, TFEC, EPHX4, ST8SIA2, C20orf204, COMMD3-BMI1, COMMD3, COL12A1, GLCE, PGPEP1, ACADVL, MBNL3, BMI1, STX4, NETO2, NPTX2, RHOJ, SARM1, SIAE, CPNE5, MAFK, BCL2L15, WNT5A, SLAMF8, PECAM1, FAM241B, GPRC5B, PALMD, GFUS, UBN1, KCNAB1, KIR2DL4, LOX, BCL2L11, DENND3, FBLL1, ADAM9, SIGLEC6, GAA, BOK, PLXNA2, PLXNA4, IRAK2, TMEM59, INO80C, TRIM22, BCL10, PLPPR2, SGSH, NLRX1, SLC30A1, PODXL2, TPD52, SCAMP2, COBLL1, PLEKHO1, CD63, GABRG3, ACSM3, FCGRT, RHBDF1, NAGLU, IL10RB, RARRES1, CCN1, CPNE3, SRPX2, SLC9B2, ADAM15, PRKAR2B, HIPK3, ABCA2, DISP3, SGCB, SWAP70, PRKCA, SACS, PRDM4, POPDC3, ARMC5, CASP7, MYH13, DCLK1, USP47, LGALS8, ZNF461, SSTR1, USP14, MICA, LMO7, DACH2, VPREB3, TFAP4, SLC17A5, LIPA, KIAA1549L, FAM156A, SLC30A4, PHACTR1, MAGI2, MARCHF9, MIA2, FAM89B, TMTC3, TAP2, PLAUR, CDK5R1, ARPP21, MANEAL, KRTAP5-8, BAALC, TBX1, ITGB8, MYO1B, DUSP6, KCNJ12, MYC, HM13, CD9, PALD1, FZD6, PNMA2, CORO2B, CSF2RB, TANK, AQP3, PTPRM, CHMP3, ABCA3, AKR1D1, ANTKMT, APOH, FADS3, MSL3, NRBP2, NEDD9, CYB561A3, JAK1, DISP2, CCDC149, ARHGAP22, SSR3, HIC1, DUSP1, PRKCE, CMPK1, PIK3R1, RAB11FIP5, RAB17, HYI, DDAH1, PFN2, ODAPH, PKIA, SLC16A11, KIAA0930, RAB29, SPARC, MARCHF4, F3, TUSC2, SH3BP5, ARHGAP18, TTLL7, RNF13, UBL3, TRAF3IP2, IFITM10, SGIP1, GPM6B, AFAP1L1, ARSD, KHDC3L, GPRIN3, APOL2, CD151, B4GALNT1, ITGA2, IQCE, NIBAN1, CCDC92, DPH3, OR52N4, MSANTD3, IRF2, CTNS, KBTBD11, MED12L, ITGA6, TNFRSF25, BCHE, ARVCF, RUNX2, ZBTB7B, PTCHD1, SLC46A1, NRIP3, ASB4, EDN1, SPART, MAN2B2, CLIP4, THSD4, SYT11, PITRM1, PLXNB1, PGD, ADGRF1, KSR2, DPYSL4, ARHGEF18, CALHM5, CHST1, ASB1, VAMP2, MXD1, DHRS9, PLD5, GALNT6, FNDC10, OSBPL10, ATP1B1, DHX32, BNIP2, SQOR, GRN, ITPR3, DEFA1, EPHA2, DRC1, CD82, ARHGAP21, CASP10, CMTM7, DUSP4, TANGO2, VMP1, LRRC75A, NOP14, GNG2, CLPTM1L, UBXN2B, SLC38A1, LY6H, TM9SF2, SAR1B, RHOBTB1, INKA2, EPDR1, PIGT, C3orf85, FOSL2, KRT80, SCN9A, SLC7A5, ABTB1, TRIM16, TMEM45B, MREG, ABCB6, OCIAD2, ATP6AP2, FNDC3A, FAM13C, SHROOM2, BLOC1S2, APBB2, SEMA6B, PLOD3, CDYL2, TBC1D9, SLC1A2, CTSD, SARAF, PSD3, TECTB, FGL2, ANTXR1, TINAG, ETS2, DNTTIP2, ADAM19, STON2, PTGFRN, TMTC1, LIMS3, SQSTM1, HMOX1, PTPRU, UNC13B, NMT2, GNB1L, PIWIL1, LAMP1, FJX1, PNMA1, GRIN2B, NUDCD3, WASF3, IGFL4, RNF139, PGF, GOLGA8B, PSMD14, SMPDL3A, KATNAL1, CLEC5A, REPS2, ESM1, ARL8B, SERP2, DTNBP1, GAS1, UQCRQ, RELA, LXN, ZG16B, SH3GLB2, LPCAT2, BEST1, SLC35F2, OTX1, DTNA, MANSC1, SLC25A51, NBL1, PCGF5, TAP1, NEIL1, SLC12A2, CCDC144A, CCDC116, EBF3, OR56B4, NCEH1, CDC42EP5, NSMCE1, TBC1D30, SLA2, WDR37, APOLD1, CADM4, PHF11, SCN3B, STEAP1B, INO80, ZC3H12C, SCAMP5, EVA1C, GSDME, ZFHX4, SPNS1, TMEM62, IL32, PRNP, MMP24, SETD7, GTF2IRD2B, CPA6, RNF182, PARP4, SIPA1L3, RNF149, APBA1, EGFL6, HS6ST2, RORA, TIMP2, MMP11, CLDN5, SLITRK3, PPP1R15A, KIF19, TTLL12, CABLES1, SLC18B1, PREX2, NFIC, IDUA, MUL1, STARD9, DOCK4, SHFL, GBP3, GOLIM4, TSPAN15, TUT7, DAGLA, TRIM67, RAPGEF5, ACTRT3, JPH1, SLC10A3, CD55, CHPF2, PRDX4, FOSL1, NIPAL2, GIMAP2, UBXN6, EFEMP1, RHBDF2, CTIF, CDC20B, PBX1, RELL1, SLC7A11, SCD5, BMP2, NLRP12, BCL6B, CCPG1, PPP1R3B, SLCO5A1, PCDHA7, SLC23A3, TSPAN3, WNT4, RASGRF2, TMEM229B, RPS6KA2, OR1L8, CTXN1, ANXA1, OS9, KCTD12, SLC45A1, RRAGD, UBE2Q2, NAP1L2, MOB3C, ZCCHC2, PLK3, DNAH1, MYPN, GPR12, COX20, TMSB4X, CLEC14A, PLEKHG1, C1orf216, OR4M2, SIGLEC1, ST3GAL5, VPS18, COMT, STX11, SLC24A3, CASP4, ASAH1, CTSB, UNC5A, FOXO1, HRH1, CRYGA, PBXIP1, PALM2AKAP2, CDC42BPA, ZDHHC1, SRM, TLR6, MYO10, TGFBR2, TM4SF1, RCAN2, ARFGEF3, BACH2, COMMD5, HTATIP2, MME, ADAMTS7, PCSK5, SLC3A2, TNFRSF10C, CPEB2, CSMD2, PDC, WBP2NL, RDH10, CHRNA1, TPP1, SYNGR2, CNPPD1, CBX6, USP18, MROH1, TERF2IP, FKBP1C, TMEM268, DTX3L, SEMA7A, DPYSL3, GALNT1, MAP1LC3B, HLA-A, NEDD4, ATP6V1C1, GPIHBP1, GPRIN1, TMEM163, APOBEC4, PSMA4, SCHIP1, RALGAPA2, ENKUR, IL1A, DCX, OSBPL3, TBC1D14, SERTAD4, SVIL, DENND4A, DAZAP2, FGD4, CCN2, SLC9A1, TMEM127, LTBR, RNF103-CHMP3, BLVRB, LAMC2, TPRG1L, C6orf89, SNED1, SACK1G, KITLG, CD59, PTGER3, ABCA5, CCNO, OR4Q3, ANKRD13B, SORBS2, MAFF, CLEC2B, PPM1H, AIFM2, MAMLD1, HDAC9, PHTF1, FRMPD2, SLC9A7, MYCT1, TTYH3, PEG10, LAMB1, LAMC1, CLSTN2, SPRYD3, SLC23A2, LAMB2, SHROOM3, EFCAB5, SULF2, PLOD1, PLD1, TNFAIP2, ARHGAP25, BTN3A2, TM7SF3, NEFM, CREG1, TSPO, DESI1, STC1, RASSF3, AP5S1, ANGPT2, CLCN7, HLA-B, TNFRSF12A, HLA-C, XG, DPYD, GOLGA8A, ABLIM1, LGR4, NPR3, CATSPERE, TLE2, SULT1C4, DRC11, IQSEC1, MAP1A, CDH6, DNAH14, RICTOR, BCL2, MYBPC1, FAM219A, THSD7A, NRN1, REEP3, POMT2, TAF13, RSAD1, PDCD1LG2, GATD1, STC2, CNBD2, CYSTM1, POMGNT1, LHFPL2, CLTB, ATP6AP1, GFM1, SLC30A7, FITM2, ARID5A, KIAA0319, SH3RF3, CTSO, RGCC, UACA, SLC46A3, WFS1, ITGB5, LTBP2, AK1, ZFAND5, F7, PPP1R9A, KCNQ3, PFKFB3, MYADM, CYB5R1, RIPK3, SPTBN2, ANKRD7, TCEAL3, LYVE1, DOCK8, BMP6, TACC2, SLC43A1, ULK3, BPGM, FAM177B, DDX52, PRODH2, MAGI1, SYT14, CAV1, CTSZ, THBS1, CELF2, PTPRF, NAMPT, MSMP, MCTP1, DDIT4L, CUEDC1, SLC16A7, SLITRK4, HOXD3, PCDHB14, CPT1A, B3GALT1, ZDHHC14, AGBL1, EDNRB, GBP2, GBE1, RHPN1, NIT2, P4HA3, SCX, KCNJ5, CLMB, EOGT, VKORC1L1, LGR6, SYNE3, HOMER3, GABPB2, HSPA1A, PRSS23, SNX10, ZNF697, TMEM9B, PRG2, NREP, PTPN4, VWA8, GUCY1A2, MARK1, DDX60, TMEM132B, GLIPR1, SLC4A7, ABHD2, SGMS2, SIRPA, KCNF1, TNFRSF21, DGCR2, GPC1, SLC35E4, NPFFR2, PCYT1A, LRRTM2, PTGER4, CD300LF, ACSS1, DEDD2, FRMPD3, ATP2C1, MIGA1, FMNL3, CUBN, RAB15, PLXNB3, SHC3, TALDO1, GALNT7, ECHDC2, DOCK10, SCN8A, AKAP9, IQCK, OPTN, OR10H2, ST8SIA5, ARSJ, ACKR3, LATS2, ERAP2, VOPP1, VIPR1, DDA1, SGCE, ELK4, PXDN, LAPTM4A, IGF2R, ZFAND2A, LAMP2, TEX29, GRIA2, IFNAR1, OR2T6, BTD, POU2F2, EBF1, NEK10, CHLSN, MYO5C, RRM2B, RASA3, ICAM2, P2RX6, HDAC4, LRRFIP1, SPRY2, ZNF185, MYO1E, DPP7, PARP12, OSGIN1, CD164, ARL8A, TMEM43, TNFRSF10D, EXT1, NFE2L3, RPS6KA3, PCDHGB7, CEMIP, CCDC88C, RTN4, RAB6B, PCSK6, F2RL3, PVR, P4HTM, OR10A3, PCBD1, ARHGEF37, SEMA4F, MTMR1, CD109, DCUN1D3, EXD2, TP53I11, ZDHHC24, COL27A1, SLC31A2, EIF2B2, HOXD1, MSRA, PCDH9, LNPEP, CXCR4, MGAT4A, MICALL2, PCDHB2, PEDS1, GPR4, IQCJ-SCHIP1, PRSS2, SLC22A23, NDFIP1, LAMA4, RAB22A, UHMK1, FLNB, FAM111A, WDR25, RND3, SPHK1, DLGAP4, PRKAA1, MAST1, NTRK2, CDC42EP2, FEM1C, ZFAND6, UTP25, DGKE, MYO5B, LAPTM5, CAST, NCR3LG1, XXYLT1, TRIM56, PLP2, RABEP2, FAS, RNF19A, MAP4K3, UCHL1, GLDC, SLC37A1, KLHL21, GNA11, CDC42EP3, PIK3AP1, NLGN4Y, SAMD4A, ITPKB, ZBTB32, TOM1, PLPP2, RIN3, GLRB, MALL, SLC4A8, C13orf46, MPP4, ZDHHC9, SLC41A2, SLC41A1, DEFA1B, PCSK1N, PILRB, ADGRL2, CRYBG1, PHLDA1, GLS, ZFYVE28, UCK2, LDLRAD2, SNTG1, TTC13, GPI, SUMF1, ANGPTL2, ITGA11, SMS, CARD19, EEF2K, FRMD5, SLC1A4, MXRA7, NOBOX, RINL, SLC5A11, HOXB8, APLN, MYO5A, ZMPSTE24, CEP170B, APH1B, SP100, SAMD9, TM2D2, KRT13, URGCP, USP36, GLIS3, ARHGEF7, MTHFD2L, CRIM1, DLGAP3, TEX2, KLF6, WDR64, NEFL, SLC35A2, PERP, ST3GAL6, CHST2, SEMA3C, DKK3, TMEM196, FYCO1, ATP10D, ANKRD28, CD274, GABRA3, LPIN1, SIRPB2, OTUD7A, SUSD6, BAG2, TNFRSF14, MLLT11, BMP3, KCNJ2, ATF3, C2CD4B, TRAM2, ATP2B1, MGLL, CLN5, MTUS1, HSPB8, VIP, TXNRD2, KIAA0040, MXRA5, PRKCH, MAP2, PANX1, EFNA5, ITFG1, BCL2L1, TRIM25, MFSD1, MON1B, ARHGAP23, SLC35F5, ICOSLG, WDR35, TG, NLRC5, VPS9D1, PCDH1, EIF4E3, KIF1A, IER3, C1orf94, TACC1, CADM1, RASA2, ZFHX3, MMP1, CTSL, GALNT15, LMX1B, PLCB1, WSCD1, GRIA1, INSYN1, TCF4, RTN1, BTG1, CSGALNACT2, MGAT4C, TMX4, MYEF2, FAM43A, MBNL1, HSPG2, PCYOX1, AKAP6, MMP10, MYBPHL, SPATA31E1, AKT1S1, MAP2K3, DHRS7, ADGRF5, CHRNA7, CXCL16, SPRED2, MUC20, TNFRSF10A, GFOD1, ITPRID2, KCND2, DMTN, LRATD2, RHOD, PHEX, FGF16, GNPTG, PRR16, TMEM120A, CITED4, CHRFAM7A, TBC1D2B, DNAJB12, MYH14, ATL1, CCND2, FBXO25, SLC43A3, S100A6, ABCG1, NAGPA, NOX4, JOSD1, FZD8, MYRIP, RNH1, CCDC159, MEGF9, WNT9A, RABAC1, FAM217A, ADSS2, ABCC1, ARHGEF28, IL15RA, OSBP2, ZFP36L2, ERN1, EFCAB14, RIN2, CD99L2, CEACAM19, HES2, LRATD1, SLC25A25, TTC14, SOX11, UFD1, APBA2, ASCL1, ZNF622, SVIP, TMEM181, MAPK13, PLXNA3, HOXD8, SLC36A1, GNG11, CDC50A, DNAJC5, BMX, PRKAG2, SLC16A6, APMAP, TMEM200A, MPC1, VPS37B, MYL9, KIFC3, FAM174B, DEPTOR, SIRT2, SLC20A2, ABHD17C, GADD45A, DOK3, SELENOS, MYOF, GCLM, PSMD12, CYP4V2, NDFIP2, ENPP4, CSGALNACT1, ANKH, B2M, ATAD1, RIMS1, GOLM2, TEX9, PTPRZ1, HTR1B, PNPLA6, AKAP11, PRKACB, FABP5, TK2, RAI14, REV3L, WNT2, TIPARP, SRXN1, IFI44, CHST15, CARD6, CNKSR3, FBXO32, NDUFAF8, PYROXD1, SERPINE1, XIRP2, HTRA3, PDP1, INHBB, PLEC, GDF7, LIMA1, AR, CDK17, PSAP, FKBP1A, FCMR, CREM, CFAP54, SNCB, GNPDA2, OGFRL1, CYP17A1, REXO2, MYH2, SPTA1, FUCA1, HEXA, NUDT4, HBEGF, STMND1, PTP4A1, RTL8C, MSANTD3-TMEFF1, ADAM23, PCDHGB6, CRACD, ATF6B, FCRL5, UNC5D, SLC27A4, EMC3, FBLIM1, AP5Z1, ANXA4, PDCL, DEPP1, ADGRG1, STX6, ST6GAL2, ARHGAP10, TIPE1, RTN4RL2, NFIB, SDF4, MCAM, PRR23C, AGA, TMEM39B, GPR137B, HIVEP1, SYNM, FAM167B, BRSK2, TSHZ1, CLN3, SLIT2, ERGIC1, PPIC, PIK3CG, PSORS1C1, TMEM178A, ZIC4, GAS6, EVA1A, FBP1, GRPEL2, LAMB3, SCN3A, C1GALT1C1, SORT1, CCDC112, YIPF1, BACE2, BHLHE40, HERPUD1, PON2, PLEKHG5, UBTD1, PANX2, DDX60L, MANEA, CREG2, MAMDC2, INSIG2, PLEKHM1, CCDC47, DSEL, FAM174A, ITM2C, TXNRD1, SLC22A4, TIMP3, RRAGC, ATP6V0C, DOCK9, CTSA, DNAJC24, ECE1, CDKN2A, APLP2, KRT20, EPHB1, TMEM87A, PXDC1, LRP10, REEP5, SLC24A4, SMPD1, DUSP14, ANXA3, MON1A, PCDH12, SIK1, ME3, COL5A3, CILP, KLHDC8B, FAM135B, CYTL1, RTL10, LMNA, TTC39A, TES, N4BP3, SRPK3, JUN, PLA2G4C, ELOA, NR4A3, RRS1, GNS, CXADR, MSR1, CCNJL, SLC7A1, VLDLR, STK32B, EDEM1, ATL3, CDKN1A, XYLT1, PLA2G12B, CFAP251, FAM156B, SCART1, AP1S1, PPP2R2C, RNF144B, ABCF3, SV2B, FBXL8, SMARCA2, DDRGK1
Column: mmc10.xlsx-ST9B-hgnc_symbol

Genes (744): HMGCLL1, MYL2, COLEC10, MAP3K20, ITGA8, CCDC80, CNGB1, OR2T5, TK1, PPP1R3C, PDLIM1, SYTL1, PTX3, SEMA3G, FKTN, NOTCH3, TRIM63, APLNR, CORIN, GPRC5C, CDC20, IGFBP7, HEPH, TCAIM, MMRN1, FAM107A, TMEM176A, ADAMTS12, NEURL3, JAKMIP2, ATRNL1, GPC6, PLVAP, MOB3B, SMAD6, MASP1, CCNF, CPED1, PTPN13, IQGAP3, ERBB2, DNAI2, CXCL12, HAPLN1, HHATL, MTFR2, PGAM2, ADAMTS1, SEMA6D, CCNB1, NFILZ, CRHBP, TNNT2, ATP1B2, PRC1, NEO1, PLCXD3, H3C12, NKX2-8, MYH7, HJURP, KCNH2, PDE3A, RASAL1, CKB, CYP1A1, H4C2, RPH3A, SARDH, MAT1A, CROT, IGFBP5, HAS2, FZD1, IL17B, LMNB1, CD8A, ADAMTS5, ZNF367, BEX1, SDK2, DLK1, DGKI, OXR1, TCIM, TBX3, THY1, GRIA3, SPHKAP, AEBP1, RNF150, NR3C2, DMD, HSPB7, SELENBP1, MS4A1, NTS, EDNRA, CKMT2, RAB23, LCE1C, TPX2, DDIAS, CRX, SDC1, PDGFRB, TMEM176B, MAF, RAB31, ZNF608, EGR1, H3C4, DLX6, USP44, MDK, NOTCH2, SPEG, MAFB, KIF26B, H2BC15, SESN3, GSTM1, NRCAM, MAGEA6, SELE, RIMKLA, FAT1, PLPP3, RUNX1, SRL, H4C14, TPM1, GNAL, RAX2, IL2RG, CEBPE, COL4A5, HCN4, SERPINF1, NAV3, MYH7B, PRICKLE1, ATP12A, MSX2, TIPE3, IGSF3, RYR2, RD3, RIMS3, INSYN2B, PDE10A, GYPB, IGSF5, LYPD1, CYP2S1, SMR3A, HEYL, ACAN, SYNPO, CELSR1, COL23A1, FAT3, OBSCN, ITGA7, OR10G3, MEST, H2BC7, GJA5, UNC13A, CSF3R, FHL1, SNRPC, ZNF732, GUCY1A1, GABBR1, SORCS1, NPR2, FILIP1L, MATN2, GAL3ST3, SP110, CKM, BRINP3, SLIT3, LIMS2, PRKCZ, SNCAIP, PHGDH, DNAH17, XCR1, SULF1, LDB3, PTPRR, INS-IGF2, OLFML3, EMX1, SALL2, SEMA5A, LILRA1, GALNT14, OTOR, PLXDC2, CTSV, OR13A1, NDC80, ADAM12, H2AC4, FBN2, OR4K2, RPL37, USP18, NUDCD2, RHAG, MYL9, HOPX, TPM2, ZWINT, IRX3, SPON2, H2BC18, H2BC8, LPAR2, IRS2, MYOZ2, APOE, H2AC8, ANK3, NPNT, IL24, HAND1, HMGB2, PLEKHA5, GDF15, MYH6, OR10Z1, TTN, PIMREG, ARL4D, RHOB, CYB5R2, ASB2, TMEM200C, RASL10B, AXL, CD200, MYOM1, RTKN2, PPFIBP2, SMYD1, SLC35F4, SAXO1, NR6A1, VANGL2, COL1A1, PSRC1, ROR2, SLC52A1, DTL, CNTN4, GNB4, CDC42EP1, EPX, FREM2, COL6A3, MAGEA3, ENAH, LEF1, OPCML, MYBPC3, LIFR, KLF4, KIF20A, BMPR1A, SVEP1, H3C6, GPX3, SLC15A4, CDC25C, C12orf56, LSP1, CMYA5, CENPF, C3orf80, CASR, FER, GPR37, DDX25, SMTNL2, COL11A1, ALPK2, ID3, HPSE, TIAM1, CHRM2, SPAG5, CCDC3, PTH1R, ADAMTSL2, GFRA1, NEBL, SFRP5, EFNB2, RRAD, HS3ST1, IGLON5, DGKB, KRTAP4-2, TNFRSF19, NAB1, PALLD, SLC2A13, CSPG4, SH3BP1, IGDCC3, E2F8, BHMT, S100A2, H2AC11, COL4A6, DAAM2, OIT3, OR2AT4, MKI67, MX1, WNK2, BCDIN3D, H2BC17, LINGO1, TCEA3, MYOCD, TMOD1, UNC5C, TAGLN, P2RY6, SCUBE3, BAMBI, FGF10, TSHZ2, OPLAH, MCF2L, FOXC1, SNTB1, NRP2, ELN, PRICKLE2, SMPX, ACTC1, H1-3, CAMK2A, SCNN1B, FLRT2, FGF13, CRYBB1, FOS, PTTG1, LRP5, RAP1GAP2, NGFR, NET1, MSI2, ADD2, TRIM55, TXNIP, CD248, CDKN3, H2BC21, CENPE, TRIM17, CDH11, SPOCK2, MYL3, MYBL2, DES, RAB3B, SGK1, IQGAP2, KIFC1, EGF, ACTL7A, CCDC85A, ALDOC, LCNL1, CDCA4, SLC7A8, VMP1, TROAP, GREM1, CDC45, SLC26A3, HSPB6, KLHL4, TCF19, H2BC6, POMC, PAK1, GIMAP1-GIMAP5, MYO7A, SRGAP3, COL16A1, PCOLCE, TSC22D3, TGFB2, FREM1, PLEKHA7, IRX5, COL13A1, GUCY1A2, CRYAB, TNFRSF1B, FOXM1, KRT12, PDE3B, H2BC5, KCNK5, FBLN2, ZNF99, TRIM71, FN1, CA12, EEF1A2, ABAT, H2AC13, BMP5, FOSB, MRC1, CX3CR1, SCN5A, PODN, BTK, PTGDS, PTN, MLANA, ACKR5, KIF23, PRCP, P2RX1, ASTN1, ST8SIA1, SLC27A6, BUB1B, FXYD6, HAND2, DNPH1, ACTA2, C19orf85, CSTA, KCNC1, PRG4, FGFR2, TYMS, PAX7, RPS3A, NCAM1, LAMA1, BTG2, CD209, RGS18, PLK4, ATAD5, RPS27, STK32A, SATL1, RASL12, GALNT3, PLAT, PCLAF, PLK1, SACK1B, PTPRD, SORD, NR4A1, ADAMTS3, PKN3, VCAM1, CTTNBP2, IL22RA1, SEPTIN4, HELLS, TET1, PRSS35, OR5AR1, HEY2, SCARA3, TNFAIP3, PDGFRA, HMMR, IQSEC3, ELFN1, NKAIN1, DDR2, COL1A2, H3C13, COL6A6, BIRC5, SSBP2, PIK3R3, SALL4, BMPER, IGF2, DSP, PRRT1, DOCK7, LRRC10, TNC, CNN1, LTBP3, GATA6, CYP1B1, ACTN2, CNTNAP1, PROX1, TRIM72, SPTB, PTGER2, H3C14, MRGPRX1, MACROH2A2, CIT, H4C9, TREML2, TECRL, LMCD1, QPRT, BEGAIN, TBX5, CA2, MAD2L2, TBX15, TOP2A, ARMCX2, H4C3, KIF15, ADAMTSL1, CCDC141, OR2T29, HCN1, EMP2, IL13RA1, MYO18B, PCDH7, HADH, FLRT3, MYO1F, CABP7, FLNC, INSRR, COLQ, SEMA5B, INHBA, SEMA3A, GATA4, LAMA2, POU3F1, SLC2A3, OVCH2, IMPG1, SCARB1, MRC2, ATAD2, JAG1, ALDH1A2, ZNF124, ABCA1, SLC7A2, CSRP3, HRC, DKK1, TNNI1, H3C7, SYNPO2L, PXK, LHX6, EPHB3, PRAMEF17, EMCN, LRP4, MYH11, CLEC12B, CTNNA3, ZIC3, TMEM108, THNSL2, CAPSL, F13A1, PCDH18, TBX2, XIRP1, SIX1, ID1, CFAP91, STRA6, ADGRB2, CHAD, MB, NAT2, MFAP4, LMOD3, ZCCHC24, RAD51, MYL7, KCNJ8, PLN, GTSF1L, NKX2-5, SH3BGRL2, CMTM8, PKDCC, HMGN3, RPS6KA1, MEI1, LINGO2, ADAM7, PRKCB, EMILIN1, NRAP, SCEL, LIN7A, CCL21, OR2G6, PARD3, PLEKHA6, GJA3, C2CD2, CXXC4, KCNH7, RRM1, SYT8, RND1, MXRA8, SMAD7, GRIK5, OR5H1, CACNB2, EHD3, SH3RF2, TNNC1, HSPA6, SFRP1, ADGRG4, KIF4A, TENM1, FSTL1, CCDC8, MEIS1, LTBP4, MMP9, ATP2A3, STK33, SMAD3, REEP1, NDRG2, BCL2L14, MDFI, TMEM255A, COL3A1, LRRN4, C7, PLSCR5, TRDN, CPXM1, GBP4, HBD, CFAP61, TEK, SSPN, FAM110B, TMEM174, ADCY5, OR5AU1, UNC45B, POU5F1, BST2, CPS1, ANKRD33B, SORCS2, ESRRG, HUNK, MLIP, MRGPRX4, SYTL2, KLK13, SLC8A1, AMER2, MEIS3, HMCN1, H2BC11, ABRA, ERBB4, CACNG5, MRGPRX3, H3C15, ADM2, GADD45B, PLEKHG4B, JAK3, BDKRB2, H2AC12, SYT9, PKP2, VSIG10L2, RHOU, STYXL2, S1PR3, KIF18B, MACC1, FZD2, DNAH11, SMAD9, H2AC7, CNTN5, PLS1, DMC1, SLC4A3, GLS2, RELN, YAP1, ATCAY, SYNPO2, CSF1, STAB2, NUSAP1, AGT, ZNF22, LMOD2, GBX2, SOX6, IRF2BP2, LILRB1, TBX20, RAB34, E2F1, ITGB3, COL26A1, SLC25A48, ACP5, H1-5, VCAN, POPDC2, SLITRK2, SPOCK3, SLC2A14, RRM2, NT5E, H4C15
Column: mmc11.xlsx-ST10A-Unnamed_0; mmc11.xlsx-ST10A-ensembl_gene_id

Paper: PMC12546991 (part 4 of 6)
